Gene lists read by software from the paper's tables and supplementary files (Rummagene). Names were converted to human gene symbols, whatever the organism studied; row order is not kept.

Genes (6): ATL1 PLP1 PNPLA6 SACS SPAST SYNE1
Column: main.nxml--Genetic_Results

Paper: PMC8592889
